Paper: PMC4470515
Source: Rummagene, which extracts columns of genes from supplementary tables. Genes are given as human symbols even where the study used another organism, and not in the table's order.

Column: pone.0126378.s005.pdf-0-RBP1A
Caption: CD4 locus was undertaken and a neighbour-joining consensus tree was constructed. The synteny analysis (**S5 Fig**)  Synteny analysis of the CD4 locus in selected teleost fish species and in mammals (human).(PDF)  Click here for additional data file
Genes (13): PTPN6, CDCA3, LPCAT3, CHD4, COPS7A, FBXW7, CLSTN3, ZNF384, P3H3, DDR1, GNL1, JAG1, GNB3

Column: pone.0126378.s005.pdf-0-ENO2
Genes (17): FLOT1, TUBB4B, TPI1, LPCAT3, COPS7A, DDR1, GNB3, USP5, ZNF384, CLSTN3, CDCA3, FBXW7, PEX5, CLEC4E, GNL1, P3H3, ATN1
